Gene lists read by software from the paper's tables and supplementary files (Rummagene). Names were converted to human gene symbols, whatever the organism studied; row order is not kept.

Genes (11): ABCA7 APOE BIN1 CD2AP CLU CR1 MAPT MS4A4A MS4A6A PICALM PTK2B
Column: ACN3-5-927-s001.docx-0-Genetic_Marker_1
Caption: of all genotyping procedures for the PENN and NACC Cohorts are described in Data **S1**  Data S1. Supplementary genotyping methods of the NACC and PENN cohorts. Table S1. Categorical associations between PART and AD in the Combined Cohort of NACC and PENN cases  Click here for additional data file

Paper: PMC6093846
